Paper: PMC8669998
Gene lists read by software from the paper's tables and supplementary files (Rummagene). Names were converted to human gene symbols, whatever the organism studied; row order is not kept.

Column: fimmu-12-757249.nxml--Gene
Caption: the PRR signalling pathway have been associated with infectious and autoimmune disease states ( **Table 1**)  List of selected SNPs in the type I interferon systemTLR3IRF3IFNAR1TYK2OAS1TLR9TLR7
Genes (7): IFNAR1 IRF3 OAS1 TLR3 TLR7 TLR9 TYK2
